Paper: PMC7341640 (part 2 of 2)
Gene lists read by software from the paper's tables and supplementary files (Rummagene). Names were converted to human gene symbols, whatever the organism studied; row order is not kept.

Column: 13058_2020_1304_MOESM4_ESM.xlsx-Ranked_genes_EMAT1-Ranked_list_underexpressed
Caption: p < 0.01 included both EMT and MAT genes for all clusters (Supplementary Table S**3**)  Additional file 4: Table S3. Percent of EMT and MAT genes present among differentially expressed genes (DEGs) for each cluster. The table content is provided as a separate xlsx file. DEGS for each EMAT cluster were defined as differentially expressed in that cluster compared to other clusters (Bonferroni adjusted p < 0.01, using a two-sided t-test)
Genes (172): JUP, DSC2, XDH, CYP4F11, DUSP5, KLK5, CEACAM1, DST, CDH1, LAD1, PIK3R3, KCNK1, LTBP3, CDH2, GJB3, RAPGEF4, NMU, DSG3, PRSS8, TSHZ1, H2BC12, PCSK2, SCCPDH, COL17A1, ST14, STARD13, ANXA3, VSNL1, FGFR3, ESRP1, CAMK2B, LRRC1, DLX2, MST1R, PI15, ENOX1, KRT18, ALOX15B, KRT14, POLR3G, TTC3, ARTN, PTPN3, ABCA12, CA9, PLK3, KRT16, GORAB, NEFM, SESN2, LRP2, NEBL, SPINT2, EPCAM, CDKN2C, SERPINB2, KRT81, SLC14A1, EPHA1, CYP27B1, GNAL, ERMP1, TPM1, JAG2, CLDN1, ADIRF, IGFBP2, RLN2, DRG1, SYNJ2, MLPH, PTN, XYLT1, CST6, ZNF165, GLYR1, MMP17, SMPDL3B, MYO1D, TMEM40, WNT5A, SLPI, ANK3, ITGB4, MYL9, TMPRSS11E, S100A7, SPC25, SPRR1A, CDS1, HOOK1, CTH, PRRG4, CKMT1B, ARL17A, MXD1, PLS1, DDR1, DLC1, BDKRB2, TBX3, ERRFI1, FAT2, CDH3, ADGRA3, TP63, PBK, TBC1D3B, IRF6, STAP2, FGFR2, TRIM29, AP1M2, ANKRD36, KRT17, FST, KLK7, SH2D3A, MPZL2, FGFBP1, KRT5, CELSR2, ELMO3, ZNF208, ANXA8, KIAA0040, KLK8, HSPA1A, CXADR, FCRLB, TSPAN1, CKMT1A, NUP62CL, WWC1, UGDH, MYO5C, GRHL2, E2F5, OCLN, EXPH5, STAC, ZNF594, ART3, PI3, EPB41L4B, FADS2, BIK, F11R, TMPRSS4, SPRR1B, ANXA8L1, RNF128, APOBEC3B, CTSV, CFB, ESRP2, ECM1, S100A14, CDC50B, RAB25, PERP, GLS2, SLC6A8, RHOD, FZD3, LSR, STC1, KLK10, KRT15, KRT6B, CREB3L1, NEDD4L

Column: 13058_2020_1304_MOESM4_ESM.xlsx-Ranked_genes_EMAT1-Ranked_list_overexpressed
Genes (170): CXCL16, LOXL4, TRAM2, TGFB1I1, THBD, NECTIN3, RGS4, SRGN, CORO1A, STK17B, RIGI, KIR2DL4, HLA-DPB1, UCHL1, HELZ2, FAM20A, HLA-DRA, SERPINB1, CHI3L2, ZBTB38, OASL, TF, SPOCK1, FGL2, PTGER2, BST2, FERMT2, SYK, POSTN, IGFBP4, DNAJC3, FBN1, P3H2, CXCL11, IDO1, A2M, TRPC1, CHN1, EGR1, HS3ST2, LTBP1, NREP, EPSTI1, LGALS9C, FAP, BGN, SNCA, GBP5, SELL, TLR7, NRP1, DPT, NAIP, TNS3, FILIP1L, DDR2, SNX10, SEMA5A, IFIT2, IL1RN, TLR3, PRKCH, SYNC, ZEB1, IFI27, CCR1, COL3A1, TMEM140, NID1, CCN2, RHBDF2, ENPP2, RNASE1, CXCL10, SPP1, TNFSF10, NABP1, ZCCHC24, ELL2, CYBRD1, CASP1, S100A8, GREM1, IL1B, ARHGAP25, GEM, SERTAD1, TNFRSF6B, OLFML3, IFI30, HBEGF, TNFSF13B, IGFBP3, RASGRP3, DUSP10, SAA1, DCN, IFI35, ZBED2, ABLIM1, ALDH1A3, MME, PRRX1, PTX3, RGL1, RSAD2, PPM1K, TUBA1A, GBP1, CSRNP1, BIN1, NR2F1, PDGFC, PLA2G7, MRGPRX4, LGALS9, PPM1D, IFITM1, TAGLN, SLC2A9, ADTRP, LMCD1, CFI, COPZ2, CDH11, RTP4, VIM, SAA2, IL4R, MMP1, KANK2, FBLN1, VCAM1, AIM2, PRR16, CLU, CCL5, TSPYL2, PCDH20, COL1A2, CCDC92, STAT2, ROR1, ACOT1, GBP4, CA2, APOL1, TENT5C, C2, CTSK, HAS2, UNC93B1, FSTL1, CADM3, PCOLCE, TNFAIP6, DNAJB4, DHX58, WDR47, PDGFRL, COL5A2, RPS6KA1, CCND2, MMP2, PLPP3, LRIF1, CDKN1A, CRYAB, PMP22, PLAAT4

Column: 13058_2020_1304_MOESM4_ESM.xlsx-Ranked_genes_EMAT2-Ranked_list_underexpressed
Genes (169): RTP4, STC1, SERPINB2, ART3, STAP2, CA9, HSPA1A, ZNF594, CXCL16, FGFR2, PLS1, TUBA1A, EPSTI1, BIN1, CTH, STK17B, CAMK2B, SLC2A9, LGALS9C, IFI27, HELZ2, DNAJC3, RPS6KA1, PTX3, TNFSF13B, PI15, TMPRSS11E, A2M, KLK7, UNC93B1, CCR1, ADTRP, GLS2, PI3, SERPINB1, GJB3, APOL1, DSC2, NMU, LTBP1, CASP1, PPM1D, MXD1, DLX2, POLR3G, CTSV, HS3ST2, PPM1K, IL1B, IFI30, RLN2, RHBDF2, SYK, DRG1, PCSK2, TF, KLK8, SRGN, SLC14A1, FGFBP1, ENPP2, TSHZ1, APOBEC3B, IFITM1, FAM20A, TLR7, NUP62CL, GBP1, ERRFI1, ANXA8, EPCAM, LOXL4, CHI3L2, KLK5, SPC25, OASL, CELSR2, NAIP, LSR, KRT6B, BST2, SNX10, FADS2, CKMT1B, VCAM1, SAA2, MME, SELL, ESRP2, NABP1, CXCL10, CDKN1A, GBP5, OCLN, C2, FGL2, CXADR, HLA-DRA, DDR1, CORO1A, ARTN, DHX58, IGFBP2, HBEGF, HLA-DPB1, PCDH20, TNFRSF6B, ARL17A, HOOK1, ZBED2, EPB41L4B, E2F5, LTBP3, SPRR1B, GBP4, CCL5, IFIT2, ROR1, PLA2G7, SAA1, LGALS9, IL1RN, UCHL1, STAC, RNASE1, TENT5C, CYP4F11, ANKRD36, TBC1D3B, ZNF165, GNAL, CYP27B1, ELL2, SPP1, ANXA8L1, XYLT1, SYNJ2, SMPDL3B, SLC6A8, KIR2DL4, F11R, IFI35, CXCL11, AIM2, KRT16, RASGRP3, GORAB, FCRLB, PBK, WDR47, ARHGAP25, TMPRSS4, KLK10, MMP1, RSAD2, H2BC12, TLR3, RIGI, TMEM140, DNAJB4, CEACAM1, PIK3R3, KRT17, PTGER2, DSG3, S100A14, IDO1, LRIF1, MRGPRX4

Column: 13058_2020_1304_MOESM4_ESM.xlsx-Ranked_genes_EMAT2-Ranked_list_overexpressed
Genes (173): FSTL1, NR2F1, CDKN2C, S100A8, MYL9, LRRC1, TSPYL2, CCND2, RAB25, CDH2, COL17A1, TSPAN1, KRT15, TBX3, LRP2, CLU, SPINT2, COPZ2, CRYAB, TPM1, DST, KRT14, BIK, PERP, PDGFRL, FAT2, CDH11, PRRG4, LAD1, CFI, MLPH, MYO5C, PRKCH, PLAAT4, HAS2, SPRR1A, PCOLCE, CFB, SNCA, ABLIM1, CDH1, TGFB1I1, GREM1, GLYR1, SPOCK1, CST6, TTC3, TAGLN, PDGFC, WWC1, TNFSF10, DDR2, ANK3, POSTN, MMP17, RGL1, TNFAIP6, CCN2, ALOX15B, KRT5, RAPGEF4, VSNL1, VIM, TRPC1, ENOX1, TNS3, JAG2, EXPH5, CREB3L1, ABCA12, ZCCHC24, CDH3, FERMT2, DLC1, IL4R, ADIRF, RHOD, NRP1, ZNF208, FBLN1, CTSK, PTPN3, NEDD4L, ESRP1, MPZL2, NREP, SCCPDH, S100A7, CADM3, MMP2, PTN, FGFR3, PLK3, CLDN1, NID1, CHN1, ZBTB38, ANXA3, COL1A2, ADGRA3, STAT2, P3H2, PRSS8, KANK2, SERTAD1, CDS1, ZEB1, TP63, XDH, WNT5A, SESN2, PRR16, OLFML3, BGN, ERMP1, NECTIN3, EGR1, CDC50B, DUSP5, PRRX1, LMCD1, NEBL, IRF6, FZD3, SH2D3A, FST, DUSP10, NEFM, KCNK1, RNF128, MST1R, PLPP3, TRAM2, KIAA0040, EPHA1, FILIP1L, CSRNP1, ALDH1A3, ELMO3, COL5A2, BDKRB2, FBN1, STARD13, GEM, COL3A1, IGFBP3, GRHL2, MYO1D, DCN, AP1M2, SYNC, ITGB4, FAP, SEMA5A, RGS4, JUP, DPT, CKMT1A, UGDH, IGFBP4, ST14, TMEM40, THBD, ECM1, KRT81, CCDC92, CA2, SLPI, CYBRD1, TRIM29, PMP22, ACOT1, KRT18

Column: 13058_2020_1304_MOESM4_ESM.xlsx-Ranked_genes_EMAT3-Ranked_list_underexpressed
Genes (173): TF, AIM2, HBEGF, KLK7, ENPP2, HLA-DRA, PRKCH, LMCD1, KLK5, CCN2, LGALS9C, TP63, KRT17, MPZL2, KRT15, FAP, TRAM2, DSC2, SPP1, TLR3, DNAJB4, PLPP3, LAD1, FAM20A, ROR1, PTGER2, NRP1, RASGRP3, COL17A1, CRYAB, FILIP1L, PMP22, TUBA1A, KRT5, CCL5, ST14, SAA1, STAT2, RGS4, OLFML3, DDR2, STK17B, PPM1K, CCND2, EGR1, TGFB1I1, IGFBP3, PCOLCE, CHI3L2, POSTN, TMEM140, CHN1, ARHGAP25, GREM1, COL5A2, IL4R, LOXL4, THBD, FGFBP1, CDH3, ART3, VSNL1, DSG3, SRGN, CFI, ANXA8L1, EPSTI1, ZBTB38, SPOCK1, FBN1, RNASE1, C2, TMEM40, COL3A1, PI3, FBLN1, CTSK, PDGFRL, CDH2, NID1, DPT, SLPI, GBP4, BIN1, IDO1, CCDC92, PDGFC, FSTL1, SYK, TRPC1, TAGLN, GJB3, RGL1, ABLIM1, CXCL11, MMP1, KRT14, P3H2, PRR16, KCNK1, ZBED2, FST, DCN, ALOX15B, TNS3, ZCCHC24, KRT6B, TNFAIP6, NECTIN3, CST6, CXCL10, ADTRP, MYL9, ANXA3, TNFSF13B, DNAJC3, TRIM29, KLK8, ZEB1, CXCL16, DUSP10, PRRX1, SLC2A9, STAC, NABP1, SELL, NR2F1, COPZ2, ALDH1A3, CADM3, GBP5, GBP1, CLDN1, CORO1A, CASP1, KLK10, FERMT2, HLA-DPB1, COL1A2, CCR1, UCHL1, TPM1, GEM, HS3ST2, NREP, VCAM1, WNT5A, A2M, TLR7, KRT81, BGN, SNCA, DST, HAS2, IL1B, MYO1D, KRT16, LGALS9, FAT2, CLU, VIM, S100A8, IFI30, CDH11, IL1RN, MMP2, KANK2, PLA2G7, RSAD2, PERP, FGL2, SAA2, SEMA5A

Column: 13058_2020_1304_MOESM4_ESM.xlsx-Ranked_genes_EMAT3-Ranked_list_overexpressed
Genes (169): MST1R, ARL17A, ZNF165, EPHA1, WWC1, LTBP1, AP1M2, CAMK2B, DUSP5, MME, KRT18, PCDH20, SH2D3A, MMP17, UNC93B1, CA9, SPINT2, ADIRF, RTP4, XDH, CDS1, TMPRSS4, ABCA12, CDKN1A, ANXA8, SESN2, SYNJ2, SLC6A8, ESRP1, DRG1, CYP27B1, TNFSF10, NMU, CREB3L1, SYNC, SLC14A1, CDH1, HELZ2, PRRG4, SERPINB1, DLC1, CTH, KIAA0040, ANK3, RIGI, RHBDF2, NUP62CL, E2F5, TSPAN1, BST2, SMPDL3B, ACOT1, MXD1, CA2, CTSV, EPCAM, FZD3, FADS2, TSPYL2, CYBRD1, GLYR1, LRIF1, CEACAM1, ERMP1, DLX2, ZNF594, ADGRA3, SERPINB2, FGFR2, GORAB, CDC50B, IRF6, STARD13, SERTAD1, TNFRSF6B, NEFM, TSHZ1, NEDD4L, WDR47, PTN, H2BC12, PCSK2, HOOK1, HSPA1A, NEBL, ANKRD36, OASL, MYO5C, RAPGEF4, UGDH, FGFR3, LTBP3, MRGPRX4, F11R, PLS1, PTPN3, IFI35, FCRLB, ELMO3, ZNF208, PIK3R3, RNF128, IFI27, TTC3, BIK, ITGB4, NAIP, RPS6KA1, LRRC1, TBX3, LSR, APOBEC3B, IGFBP2, PBK, PPM1D, GNAL, IFIT2, ELL2, SPC25, STAP2, PTX3, ARTN, TMPRSS11E, APOL1, S100A7, SNX10, DHX58, PLK3, ERRFI1, CXADR, PRSS8, PI15, ENOX1, ECM1, POLR3G, TENT5C, DDR1, RAB25, JUP, TBC1D3B, CELSR2, MLPH, JAG2, IFITM1, CDKN2C, OCLN, RHOD, KIR2DL4, GRHL2, ESRP2, EXPH5, CYP4F11, CKMT1B, XYLT1, SCCPDH, CSRNP1, LRP2, IGFBP4, STC1, GLS2, BDKRB2, S100A14, EPB41L4B, CKMT1A, RLN2, CFB, SPRR1B, PLAAT4, SPRR1A

Column: 13058_2020_1304_MOESM4_ESM.xlsx-Ranked_genes_EMAT4-Ranked_list_underexpressed
Genes (172): TLR7, STC1, IL4R, PRSS8, HELZ2, PDGFRL, POSTN, TLR3, DUSP10, SYNC, NUP62CL, ANK3, IFI35, TSHZ1, FSTL1, SESN2, DLC1, SLC14A1, ANKRD36, FERMT2, GREM1, MLPH, NEDD4L, SNX10, SERTAD1, SNCA, LGALS9, DPT, CCDC92, NEFM, MXD1, KIAA0040, COL5A2, OLFML3, UGDH, OCLN, TMPRSS11E, PLAAT4, FAP, TPM1, CKMT1A, PCOLCE, DCN, FST, ELL2, KRT18, PIK3R3, GRHL2, ADIRF, RLN2, WDR47, CREB3L1, TNFRSF6B, ACOT1, MME, TMEM140, SPINT2, IGFBP4, PTPN3, SEMA5A, MRGPRX4, TENT5C, IGFBP2, STARD13, BIK, TSPAN1, RAPGEF4, AP1M2, EPB41L4B, WNT5A, CYBRD1, TP63, BST2, GLS2, SCCPDH, TNFSF10, NEBL, NRP1, COL3A1, NR2F1, PDGFC, CAMK2B, HOOK1, TSPYL2, CYP4F11, HS3ST2, MMP2, DUSP5, APOL1, CDH11, SELL, MST1R, WWC1, PRRG4, GEM, TRPC1, S100A14, CA2, PCDH20, TNS3, MYO1D, MMP17, LMCD1, COPZ2, ECM1, PLS1, PI15, ZBTB38, CKMT1B, STAT2, CFB, KANK2, CELSR2, ERMP1, TBX3, SH2D3A, CDC50B, DLX2, NREP, BGN, FGFR3, SERPINB1, ALOX15B, DHX58, CCND2, ENOX1, ZCCHC24, TTC3, LRRC1, COL1A2, PCSK2, RPS6KA1, PLK3, CDKN1A, MYO5C, ARL17A, PLPP3, CDS1, ELMO3, RHOD, NID1, IFITM1, TRAM2, DDR1, FCRLB, HLA-DPB1, TGFB1I1, RGS4, PMP22, FBLN1, GLYR1, SPOCK1, FILIP1L, CTSK, TMPRSS4, LRP2, EXPH5, ZNF594, LTBP3, FBN1, ABCA12, CSRNP1, PRKCH, COL17A1, NAIP, RAB25, ZEB1, PTN, CTH, IFI27, THBD, BDKRB2

Column: 13058_2020_1304_MOESM4_ESM.xlsx-Ranked_genes_EMAT4-Ranked_list_overexpressed
Genes (170): KLK7, HSPA1A, ESRP2, SYK, PLA2G7, PI3, IFI30, SPC25, DRG1, RIGI, ZNF165, CHI3L2, CASP1, IL1B, VSNL1, S100A8, BIN1, C2, PTGER2, IGFBP3, OASL, MYL9, CORO1A, XDH, CCN2, ARTN, POLR3G, SAA2, PPM1K, KRT6B, A2M, APOBEC3B, AIM2, HLA-DRA, FGFR2, CST6, ANXA8L1, SLC2A9, PTX3, CFI, GBP4, EPCAM, IL1RN, ABLIM1, EPHA1, CXCL16, ANXA8, SLC6A8, GBP5, EPSTI1, FADS2, SMPDL3B, LGALS9C, ANXA3, F11R, KIR2DL4, SPRR1B, UCHL1, P3H2, TAGLN, CDH3, CLDN1, SPRR1A, XYLT1, TUBA1A, ARHGAP25, CDH1, DDR2, UNC93B1, ENPP2, SAA1, RNF128, RTP4, PRRX1, CXCL10, KRT17, CHN1, TNFAIP6, RASGRP3, KRT81, KLK5, TRIM29, ZNF208, TBC1D3B, NMU, ALDH1A3, IDO1, VIM, LRIF1, CLU, KRT14, HAS2, KRT16, GORAB, MMP1, CTSV, NECTIN3, GBP1, S100A7, IRF6, KLK10, SPP1, ART3, LTBP1, KRT5, RHBDF2, GJB3, FZD3, NABP1, SYNJ2, RSAD2, GNAL, IFIT2, STAC, STAP2, TF, DNAJC3, ITGB4, FAM20A, PRR16, CRYAB, KLK8, MPZL2, TNFSF13B, ROR1, VCAM1, CXCL11, DST, DSC2, CDKN2C, EGR1, FGL2, RNASE1, CCR1, LAD1, CEACAM1, CXADR, SRGN, PERP, ADTRP, ZBED2, PPM1D, JAG2, CYP27B1, TMEM40, H2BC12, ST14, CCL5, LOXL4, HBEGF, JUP, STK17B, CADM3, FAT2, DSG3, KCNK1, E2F5, SERPINB2, ESRP1, CDH2, ADGRA3, PBK, ERRFI1, DNAJB4, CA9, RGL1, FGFBP1, SLPI, KRT15, LSR

Column: 13058_2020_1304_MOESM2_ESM.xlsx-EMAT_genes-EMAT_genes
Caption: “EMAT” gene signature comprising a list of 253 previously reported EMT-related genes [9] and **1**  Additional file 2: Table S1. List of genes in the EMAT, EMT and MAT signatures. The table content is provided as a separate xlsx file
Genes (354): TNFSF13B, CHN1, LRIF1, OCLN, TTC3, FERMT2, E2F5, WNT5A, PLA2G7, C2, DPT, CXADR, FILIP1L, TSPYL2, NABP1, UGDH, ARHGAP25, CYP4F11, MLPH, RGS4, IDO1, TSPAN1, PI3, CADM3, HBEGF, FGFR2, XDH, RASGRP3, CDKN1A, TSHZ1, NEFM, TNFRSF6B, CXCL11, HAS2, ART3, SH2D3A, H4C14, LSR, CTSK, ANXA3, ENPP2, ENOX1, LTBP1, MMP1, IL18, ZBED2, GLYR1, STK17B, DNAJC3, CLDN1, STAT2, SHFL, CSRNP1, TENT5C, PLPP3, C3AR1, TNFAIP6, PDGFRL, S100A8, TP63, SLC15A3, PTX3, TF, CA2, IFIT2, P2RX7, CDH11, KRT17, KLK10, TNFSF10, FAT2, FAM20A, ALDH1A3, NUP62CL, CFI, RNASE1, FBLN5, ESRP1, LMCD1, EGR1, PI15, GREM1, UCHL1, LRRC1, SERPINB2, EPCAM, UNC93B1, SAA1, TMEM140, DUSP5, ERRFI1, DST, STARD13, NRP1, ZNF208, CST6, RPS6KA1, SAA2, FBLN1, IFITM1, PPM1K, KRT16, KANK2, COL3A1, KIR2DL4, FZD3, LRP2, FADS2, EXPH5, ANXA8L1, FST, DHX58, NDRG1, TBX3, IFI35, AP1M2, IFI27, GLS2, GBP1, SEMA5A, PTN, COL5A2, KLK8, S100A14, COL17A1, CKMT1A, RNF128, DDR1, SPRR1B, SPP1, SNCA, SNX10, GBP4, MPZL2, ARL17B, CCR1, HOOK1, GNAL, CEACAM1, ELMO3, RTP4, S100A7, COPZ2, VIM, PCDH20, ITGB4, ABCA12, MMP17, IL1RN, PRRX1, EPHA1, MST1R, RHBDF2, SMPDL3B, STAC, SRGN, RIGI, FBN1, ANXA8, SPINT2, IFI30, DLC1, LTBP2, CLU, RTEL1, SPRR1A, GRHL2, DUSP10, STAP2, SESN2, IGFBP3, HELZ2, ZNF594, FGFR3, CKMT1B, NEBL, NAIP, ESRP2, TMPRSS11E, MMP2, RAPGEF4, DLX2, MYL9, TMPRSS4, RFPL4A, HSPA1A, COL1A2, CFB, PRSS8, XYLT1, CDH1, WDR47, POLR3G, APOL1, TPM1, PTGER2, NMU, PDGFC, PRKCH, ARTN, SLPI, MME, BDKRB2, IGFBP2, CRYAB, ZBTB38, TNS3, LGALS9C, MYO1D, GORAB, HLA-DPB1, CYP27B1, GJB3, A2M, SERTAD1, KLK7, DNAJB4, RSAD2, SPOCK1, P3H2, FAP, KRT15, TMEM40, IL4R, CDH2, PRRG4, CAMK2B, ANKRD36, GEM, POSTN, LGALS7, CCL5, F11R, ZNF165, VCAM1, PLS1, PPM1D, CA9, RAB25, ANKRD45, ECM1, STC1, LAD1, HS3ST2, KCNK1, VSNL1, CREB3L1, BIK, LOXL4, KRT6B, CELSR2, ELL2, IRF6, ALOX15B, CTSV, SPC25, RGL1, SERPINB1, HLA-DRA, SLC14A1, SLC6A8, CXCL10, RLN2, SCCPDH, EPSTI1, FSTL1, APOBEC3B, SYNJ2, CXCL16, TGFB1I1, OASL, TRPC1, IGFBP4, PMP22, CDKN2C, PRR16, JAG2, GPAT3, DSC2, ANK3, TLR7, ROR1, CYBRD1, TUBA1A, RHOD, EPB41L4B, DSG3, CCND2, CDH3, MYO5C, ZEB1, BGN, ABLIM1, PCSK2, SELL, PERP, PTPN3, IL1B, TBC1D3B, SLC2A9, MRGPRX4, FGFBP1, TRIM29, TLR3, THBD, CCN2, PLK3, H2BC12, MXD1, NECTIN3, SYK, KIAA0040, ST14, KRT81, GBP5, ADGRA3, WWC1, THY1, NR2F1, IRX4, AIM2, SYNC, NID1, TRAM2, CASP1, PLAAT4, KRT5, KRT14, TAGLN, ARHGAP8, CDC50B, KLK5, CORO1A, BST2, CDS1, CTH, OLFML3, PBK, FCRLA, CHI3L2, CCDC92, DDR2, PCOLCE, CEMIP2, DCN, ERMP1, NEDD4L, KRT18, PIK3R3, JUP, BIN1, ACOT1, LGALS9, FGL2

Column: 13058_2020_1304_MOESM2_ESM.xlsx-EMAT_genes-EMT_genes; 13058_2020_1304_MOESM2_ESM.xlsx-EMT_genes-EMT_genes
Genes (236): BGN, AP1M2, CELSR2, TAGLN, ROR1, VIM, DNAJB4, SNX10, PRRX1, IRF6, CYBRD1, IL18, TMPRSS11E, THBD, S100A8, COL1A2, BIK, JAG2, IL1RN, PERP, LRRC1, CA2, KRT17, KRT6B, PRSS8, ALDH1A3, ST14, ALOX15B, ARHGAP8, FST, FBN1, KRT5, CDH1, NECTIN3, SLC6A8, SPOCK1, SYK, HAS2, FADS2, ECM1, RLN2, ZBED2, TNS3, CDKN2C, MYO5C, UCHL1, CYP27B1, CYP4F11, GNAL, RGS4, JUP, FGFR2, GLS2, FBLN5, DDR2, GRHL2, KRT16, NAIP, PLPP3, PPM1D, PRRG4, TMPRSS4, RHBDF2, IGFBP4, NEBL, CST6, TNFAIP6, MPZL2, SERPINB2, HOOK1, RGL1, PTGER2, CKMT1A, CDH2, LGALS7, CDH11, TP63, TPM1, CORO1A, KCNK1, LTBP1, WWC1, PMP22, DSC2, NRP1, KRT14, PLS1, VSNL1, PRR16, TMEM40, SAA1, FAP, ABCA12, FILIP1L, CKMT1B, FGFBP1, BDKRB2, FAT2, S100A7, IGFBP3, KLK10, XDH, ANK3, COL17A1, GJB3, SMPDL3B, KANK2, FERMT2, ERMP1, SCCPDH, NMU, KRT81, ANXA8L1, CCN2, ESRP2, COL5A2, LTBP2, SLC2A9, IGFBP2, KLK5, RAB25, ZNF165, MME, LAD1, DLC1, NID1, CCDC92, SPRR1A, KLK7, ZBTB38, MST1R, ZEB1, POLR3G, S100A14, SERPINB1, ITGB4, CDC50B, HS3ST2, F11R, SEMA5A, EPB41L4B, FSTL1, COL3A1, STAC, FGFR3, MLPH, ELMO3, CCND2, TNFRSF6B, NDRG1, EPCAM, TRIM29, TSHZ1, POSTN, OCLN, IRX4, XYLT1, BIN1, IFI30, CXADR, PRKCH, ARTN, KLK8, SPINT2, CLDN1, DCN, GREM1, CAMK2B, DPT, SPRR1B, COPZ2, THY1, TRAM2, ANXA8, PTX3, DSG3, TUBA1A, RHOD, KRT18, STC1, MYO1D, PI3, EXPH5, MMP1, PTPN3, LMCD1, MYL9, KRT15, LSR, ANXA3, STARD13, IL4R, CA9, TBX3, STAP2, SLPI, SRGN, SH2D3A, IL1B, E2F5, SAA2, CDH3, HBEGF, EPHA1, ARHGAP25, PCOLCE, CHN1, OLFML3, FBLN1, WNT5A, KIAA0040, NR2F1, MMP2, CDS1, DST, P3H2, NEFM, ESRP1, RPS6KA1, FZD3, TGFB1I1, SEPTIN6, SNCA, TSPAN1, NUP62CL, UGDH, PDGFC, CREB3L1, RNF128, GLYR1, SYNC, CTSV, RTEL1, ABLIM1, ENOX1, ENPP2

Column: 13058_2020_1304_MOESM2_ESM.xlsx-EMAT_genes-MAT_genes; 13058_2020_1304_MOESM2_ESM.xlsx-MAT_genes-MAT_genes
Genes (121): DUSP5, APOBEC3B, IDO1, CSRNP1, WDR47, CRYAB, RTP4, PPM1K, ACOT1, ART3, PLA2G7, CTSK, STK17B, LGALS9, RASGRP3, RIGI, LRP2, CCR1, KIR2DL4, HSPA1A, IFI27, RAPGEF4, HELZ2, CDKN1A, IFITM1, VCAM1, C3AR1, CFB, TMEM140, SLC14A1, PLK3, ELL2, GBP5, RSAD2, ARL17B, STAT2, CXCL16, TTC3, IFI35, ADGRA3, TLR7, CEMIP2, EPSTI1, DDR1, APOL1, ERRFI1, CCL5, HLA-DPB1, CLU, UNC93B1, ANKRD36, PBK, GEM, GORAB, NEDD4L, PIK3R3, DUSP10, MXD1, PTN, OASL, CADM3, TLR3, RNASE1, DNAJC3, PI15, ZNF594, TSPYL2, ANKRD45, HBEGF, SERTAD1, CEACAM1, C2, DHX58, TF, PLAAT4, MRGPRX4, EGR1, SLC15A3, AIM2, NABP1, PCDH20, RFPL4A, MMP17, SELL, CXCL10, SPC25, CTH, DNAJB4, ZNF208, TBC1D3B, DLX2, GBP4, PDGFRL, CHI3L2, A2M, CFI, LRIF1, LGALS9C, FAM20A, SESN2, BST2, CXCL11, GBP1, IFIT2, SPP1, FCRLA, H2BC12, TNFSF10, FGL2, TRPC1, SHFL, PCSK2, HLA-DRA, SYNJ2, TNFSF13B, LOXL4, GPAT3, TENT5C, CASP1, P2RX7, H4C14
